Paper: PMC12836603
Gene lists read by software from the paper's tables and supplementary files (Rummagene). Names were converted to human gene symbols, whatever the organism studied; row order is not kept.

Column: mmc1.docx-0-Genes
Genes (32): AURKA SRC NFE2L2 KDM6A KMT2D TP53 ERBB2 CDKN2A CCND1 KRAS APC MYC MCL1 FGF19 FBXW7 BCL2L1 ARID1A AKT2 FLT3 SMARCA4 ERBB3 NOTCH1 PIK3CA RICTOR PTEN BRAF CCNE1 CDKN2B STK11 RB1 CTNNB1 CDK8
